Paper: PMC10665552 (part 2 of 2)
Gene lists read by software from the paper's tables and supplementary files (Rummagene). Names were converted to human gene symbols, whatever the organism studied; row order is not kept.

Column: 41467_2023_43568_MOESM15_ESM.xlsx-Supplementary_Data_12-Unnamed_1
Caption: between mice and humans based on single-cell transcriptome profiles. We found that the human GW**12**  Supplementary Data 12
Genes (606): A2M AAK1 ABCA8 ABCA9 ABRACL ACTC1 ADAM28 ADAMTS6 ADAP2 ADCY1 ADCYAP1 ADGRG1 ADGRL3 ADIRF ADORA3 AKAP6 AKAP9 ALCAM ANK3 APC APCDD1 APOA1 ARC ARHGAP11A ARHGAP15 ARHGAP5 ASIC4 ASPM ATCAY ATP1A3 ATP6V0E2 ATP6V1G2 BAALC BACE2 BCHE BCL7A BEX5 BHLHE41 BMERB1 BMP5 BTBD3 BTBD8 BTG3 C11orf96 C16orf89 C1S C1orf122 C1orf198 C1orf54 C21orf58 C2orf80 C3 C7 CA10 CA12 CA14 CA2 CA8 CACNG3 CADM3 CALM2 CAMK2B CAMSAP2 CAVIN2 CCDC102B CCDC112 CCDC184 CCDC3 CCL3L1 CCL3L3 CCL5 CCN2 CCNI CCSER2 CD164 CD36 CD3D CD59 CD69 CD7 CD79A CD79B CD99 CDC42EP4 CDCA4 CDCA5 CDH6 CDH7 CDH8 CDK18 CDKN3 CEBPD CENPH CENPK CENPN CENPU CFAP126 CFAP20 CFAP276 CFAP298 CH25H CHD5 CHGA CHL1 CHODL CHPF CHST11 CIAO2B CIP2A CKAP2 CLEC11A CLEC18A CLIC3 CLSPN CMC1 CNPY3 CNTN2 COBLL1 COL12A1 COL14A1 COL20A1 COL21A1 COL2A1 COL5A1 COL9A1 COL9A2 COPA COX7A1 CPAP CPLX3 CPVL CRACR2B CRB1 CRB2 CREB5 CRYM CSAD CSPG4 CST7 CTNNAL1 CTNNB1 CUEDC2 CXADR CXCL16 CXCL8 CXCR4 CXXC5 CYTH3 DACT1 DCLK2 DDIT4 DDR1 DDX31 DDX39A DENND2B DGKB DHCR7 DIO2 DIRAS2 DISP3 DLGAP5 DNASE2 DPF1 DPF3 DRAXIN DSEL DSTYK DTNA DUSP4 DYNLT1 E2F3 ECE1 ECT2 EDN1 EEF1A2 EGFR EIF3E ELAVL2 ELF1 ELP4 ENC1 ENO2 ENTPD1 EPB41L4A EPCAM EPHA4 EPHX1 EPS8 ERBB3 ERBB4 ETV1 F3 FABP5 FAM107A FAP FBLN2 FBN1 FBXW7 FCGR1A FCGR2A FCGR3A FEN1 FEZ2 FGF12 FHL3 FIBIN FOLR2 FOXC1 FOXD3 FOXP4 FPR1 FRZB FST FTL FXYD6 GAL3ST4 GAS2L3 GAS7 GCSH GDAP1L1 GFRA3 GIMAP7 GLT8D2 GNAI1 GNLY GPC1 GPC2 GPD1 GPNMB GPRC5B GRB14 GRIA3 GRIK1 GSTP1 GTSE1 GULP1 GYG1 GYPC GZMA GZMB GZMH GZMM H1-3 H1-4 H2AC14 H2AC18 H2AC6 H3-3B H4C3 HAPLN1 HAVCR2 HBA1 HBA2 HBB HBE1 HBG1 HBG2 HBZ HCST HEPN1 HERPUD1 HES4 HEY1 HIPK2 HLA-A HLA-B HLA-C HLA-DPB1 HLA-DRA HLA-DRB1 HLA-E HMGB3 HNRNPA1 HNRNPA2B1 HOXA2 HOXA3 HOXB2 HOXB3 HOXB4 HOXB5 HSPA1B HSPA6 IDI1 IFI16 IFI27L2 IFI44L IFI6 IGDCC3 IGLL5 IGSF6 IL2RG IL32 IMPDH1 INSM1 IRX2 ISG15 ISG20 ITGA1 ITGA6 ITGB8 ITIH2 ITSN1 JPH4 KANK2 KCND2 KCNIP1 KCNIP4 KCNJ6 KCNMA1 KCNS3 KERA KIDINS220 KIF11 KIF15 KIF20B KIF2C KIFC1 KLHDC8A KLHL13 KLRB1 KLRC1 KLRC2 LGI4 LHX1 LPCAT1 LRIG1 LRRC3B LRRC4C LRRK2 LRRN3 LSM4 LSM5 LTB LURAP1L MACROH2A2 MAL MAP1A MAP6 MAPK10 MARCKSL1 MASP1 MATN2 MEIS1 MGP MGST2 MKNK1 MLLT3 MMP16 MNDA MOXD1 MPP3 MPZ MRLN MS4A7 MS4A8 MT-CO2 MT1F MT2A MTUS1 MXRA5 MYH9 MYLK MZT1 NAP1L1 NCAN NCAPG NCKAP5 NDC80 NDRG4 NDUFA5 NEK2 NES NETO2 NEUROD4 NGFR NHLH1 NICOL1 NKAIN2 NKG7 NMU NODAL NOTCH3 NOVA1 NPM1 NPTX2 NR2F1 NR2F2 NR3C1 NRP2 OCIAD2 ODF2L OGN OLFM2 OLFML2B OLR1 ORC6 PABPC1 PACC1 PARM1 PARP6 PCBP4 PCDH7 PCLAF PDE4B PDK4 PDLIM5 PEA15 PELO PEPD PGF PGM3 PHACTR1 PHF20L1 PIF1 PKIA PLAAT4 PLAC8 PLAC9 PLEKHA4 PLPP3 PLPP4 PLPPR1 PLXDC1 PLXNA2 PMP2 POLR2F PPP1R14A PPP1R1B PRDM13 PRDM8 PRDX6 PRF1 PRKAR2B PRKCB PRPH PSRC1 PTCH1 PTGER3 PTMA PTPRCAP QKI QPRT RAB13 RAB26 RAB31 RACK1 RAD21 RAD51AP1 RASD1 RASSF4 RBFOX3 RBMS3 RDX RFTN2 RGMB RGS18 RGS20 RIT2 RNASE1 RNASEH2A RNASET2 ROGDI RORB RPA3 RPL10A RPL12 RPL13 RPL17 RPL18A RPL19 RPL22L1 RPL26 RPL31 RPL35A RPL36 RPL36A RPL39 RPL41 RPL5 RPL7 RPL7A RPLP0 RPS12 RPS14 RPS15 RPS15A RPS18 RPS2 RPS23 RPS24 RPS25 RPS3 RPS3A RPS4X RPS5 RPS6 RPS7 RPS8 RSPO3 RTKN RTKN2 S100A9 SAMD3 SAMSN1 SCD5 SCG3 SCN7A SCUBE2 SEMA3C SEMA4D SERF2 SERPIND1 SEZ6L SEZ6L2 SFXN5 SGO2 SH3RF1 SHTN1 SLC12A7 SLC16A3 SLC1A6 SLC20A2 SLC25A26 SLC25A37 SLC2A3 SLC6A1 SLC6A11 SLC6A12 SLF1 SLITRK6 SLN SNAI2 SNAP25 SNCAIP SNRPB SNTG1 SORBS2 SPON2 ST18 ST3GAL5 ST6GALNAC2 ST8SIA1 STING1 STOM STRA6 STRN STX4 SULT1E1 SUN2 SYNE2 SYP SYT6 TACC1 TAF4B TAOK3 TBCB TCEAL9 TCL1A TERF2IP TESC TF TFDP2 THY1 TIMP1 TJP1 TM7SF2 TMEM109 TMEM123 TMEM132C TMEM170A TMEM237 TMOD1 TNK2 TNS2 TRH TRIB2 TRIM47 TROAP TTR TUBB TXN TYMP UGDH UGT8 USP53 UTRN VCL VPREB3 VSIG4 VSIR VSTM2L VWA5A VXN WFDC2 WFIKKN2 WIPF2 XCL2 YWHAZ ZBTB16 ZFHX4 ZIC2 ZIC4 ZNF385D ZNF503 ZNF521 ZWINT

Column: 41467_2023_43568_MOESM7_ESM.xlsx-Supplementary_Data_4-Unnamed_1
Caption: lip progenitors (MKI67 and ATOH1), VZ (ventricular zone) progenitors (PTF1A and MKI67), granule cells (MFAP**4**)  Supplementary Data 4
Genes (633): A2M ABCA8 ACTC1 ADAMTS6 ADGRL3 AGRN AIF1 AKAP12 AKAP6 AKAP9 ALDOC ANK3 ANKS1B ANXA1 ANXA2 APLP2 APOC1 APOD APOE APP AQP4 ARC ARHGAP15 ARHGAP29 ARHGDIB ARL4A ARL6IP1 ARPC1B ASCL1 ASPM ATP1A2 ATP2B1 AURKB AUTS2 B2M BAALC BAIAP2 BARHL1 BASP1 BCAN BCAS1 BCHE BCL11A BCL7A BGN BHLHE22 BIN1 BIRC5 BTBD17 BTF3 BTG1 C1QA C1QB C1QC C1QTNF3 CA10 CA12 CA14 CA8 CACNA2D1 CACNG3 CADM2 CADM3 CALD1 CALM1 CAMK2B CAVIN3 CBLN1 CCDC3 CCDC80 CCDC85B CCL3 CCL3L1 CCL4 CCL5 CCN1 CCNA2 CCNB1 CCNB1IP1 CCNB2 CCND1 CCND2 CD14 CD37 CD52 CD59 CD68 CD69 CD7 CD74 CD9 CD99 CDC20 CDC42EP4 CDH7 CDK1 CDKN3 CELF4 CENPF CENPW CFAP298 CHL1 CHMP2B CIAO2B CITED2 CKAP2 CKB CKS1B CKS2 CLDN11 CLDN5 CLEC18A CLEC18B CLU CMC1 CNP CNTN1 CNTN2 CNTNAP2 COL15A1 COL1A1 COL1A2 COL3A1 COL4A1 COL4A2 COL6A2 COL6A3 COLEC12 CORO1A COXFA4L2 CPE CRABP1 CRACR2B CRIP2 CRTAC1 CSF1R CSPG5 CSRP2 CST3 CST7 CTHRC1 CTNNAL1 CTSB CTSC CTSW CUEDC2 CX3CR1 CXCL12 CXCL8 CXCR4 CXXC5 CYBA CYP1B1 CYP26B1 DBI DCN DEK DHCR7 DISP3 DLK1 DLL3 DNER DRAXIN DSTYK DUSP1 DUSP2 DUSP4 DUT DYNLL1 EBPL EDNRB EEF1B2 EEF1D EIF3E ELAVL2 ELAVL4 ELF1 ELN ELP4 EMP1 EMP2 EMP3 ENC1 ENPP6 EOMES EPB41L2 EPB41L4A EPHA4 EPN2 EPS8 ERBB3 ESAM ETFB EVI2A FABP5 FABP7 FAM107A FBL FBLN1 FCER1G FCGR1A FCGR3A FCGRT FDFT1 FEZ1 FGFBP3 FIBIN FLRT2 FN1 FOLR2 FOS FOXP1 FOXP2 FOXS1 FRMD4B FRZB FST FTL FXYD1 FXYD6 FYN GAD1 GAD2 GADD45G GAP43 GATM GDF10 GFAP GFRA3 GLUD1 GLUL GMFG GNG11 GNG3 GNG5 GPM6B GPR17 GPR34 GPX1 GRIA2 GSN GTSE1 GYG1 GZMA GZMB H1-3 H2AJ H2AX H2AZ1 H4C3 HBA1 HBA2 HBB HBG1 HBG2 HCST HEPN1 HES1 HES4 HES5 HES6 HEY1 HIGD1B HLA-A HLA-B HLA-C HLA-E HMGB1 HMGB2 HMGCS1 HMGN2 HNRNPA1 HOXA3 HOXB2 HOXB3 HOXB4 HPCAL1 HSPA1A HSPA1B HSPB1 HTRA1 ID1 ID2 ID3 ID4 IFITM2 IFITM3 IFNGR1 IGDCC3 IGF2 IGFBP2 IGFBP5 IGFBP7 IGSF21 IL32 IMPDH2 INA INSM1 IRX2 ISLR ITGA1 ITIH2 ITIH5 ITM2A ITM2B ITM2C JUNB KCNIP4 KCNJ8 KCNMA1 KIF5C KIRREL2 KLC1 KLF7 KLHL13 KLHL35 KLRB1 KLRC2 KPNA2 LAMP5 LAPTM5 LCAT LDHB LGALS1 LGMN LHFPL3 LHFPL6 LHX1 LHX5 LIMA1 LITAF LMO4 LRRC17 LRRC3B LRRC4C LRRN3 LSAMP LSP1 LTB LUM LUZP2 LY6E LY6H LYPD1 MAB21L1 MAB21L2 MACROH2A2 MAD2L1 MAG MAP1B MAPT MBP MDK MEF2C MEIS2 METRN MFGE8 MGLL MGP MGST1 MIA MKI67 MLLT11 MLLT3 MOXD1 MPZ MPZL1 MRLN MT-CO3 MT2A MT3 MXD3 MYL12A MYLK NACA NAP1L1 NAV1 NBEAL1 NDRG2 NEFM NELL2 NES NETO2 NEUROD1 NEUROD2 NEUROD6 NEUROG2 NFASC NFIA NFIB NFIX NFKBIA NHLH1 NHLH2 NKAIN4 NKG7 NKX2-2 NMU NNAT NOP53 NOVA1 NPC2 NPM1 NPTX2 NPY NR2F1 NRN1 NRP2 NRXN3 NSG1 NSG2 NTM NTRK2 NUDT4 NUF2 NUSAP1 NXPH1 OCIAD2 OGN OLFML3 OLIG1 OLIG2 OMG OTX2 PABPC1 PARM1 PARP6 PAX2 PAX6 PBK PCBP4 PCDH17 PCLAF PCNA PCOLCE PCP4 PCSK1N PCSK9 PDGFRA PDGFRB PDLIM3 PDLIM4 PDZRN3 PEA15 PEPD PFN1 PFN2 PGAM2 PHF20L1 PHGDH PHLDA1 PIMREG PKIA PKM PLAAT3 PLAC8 PLAC9 PLEKHA4 PLK2 PLLP PLP1 PLPP3 PLPPR1 PLXDC1 PLXNA2 PMP2 PMP22 PON2 PPP2R2B PRC1 PRDM8 PRDX1 PRELP PRF1 PRPH PRSS23 PSAT1 PTGDS PTGER3 PTN PTPRC PTPRCAP PTPRZ1 PTTG1 RAB26 RAB31 RAB33A RAB3A RAC2 RACK1 RALYL RAMP1 RAMP2 RARRES2 RASD1 RBFOX3 RBP1 RELN RGCC RGMA RGMB RGS1 RGS10 RGS16 RGS5 RHOC RNASET2 RND3 ROBO3 RORA RRM2 RSL1D1 RSPO3 S100A10 S100A11 S100A4 S100A6 S100B SAT1 SCD5 SCG3 SCN7A SCRG1 SDC2 SDCBP SELENOP SELENOT SEMA6A SERPINE2 SERPINH1 SFRP1 SGK1 SGO1 SH3BGRL3 SH3GL2 SH3RF1 SIRT2 SLC1A3 SLC1A6 SLC32A1 SLC38A5 SLC44A1 SLC7A11 SLN SMC2 SMC4 SMCO4 SMOC1 SNCB SORBS2 SOX10 SOX11 SOX2 SOX4 SOX6 SOX8 SP5 SPARC SPARCL1 SPC25 SPOCK2 SPON2 SPP1 SPRY1 SRGN SSTR2 ST18 STMN2 STOM SVIL SYT1 SYT5 TAF4B TAGLN3 TAOK3 TCF4 TCF7L2 TERF2IP TF TFAP2A TFAP2B TFPI THSD7A THY1 TIMP3 TMEFF2 TMEM237 TMOD1 TNC TNFRSF21 TNK2 TNR TOP2A TPBG TPM1 TPX2 TREM2 TRH TRIB2 TSC22D4 TSPO TTC9B TTR TTYH1 TUBA1A TUBA1B TUBB2A TUBB4A TUBB4B TYMS TYROBP UACA UBE2C UBE2E3 UBE2S UBE2T UCHL1 UGT8 USP53 VAMP5 VCAN VIM VSIG4 WASF1 WNT7B ZFHX4 ZFP36 ZFP36L1 ZIC1 ZIC2 ZIC4 ZNF503 ZWINT

Column: 41467_2023_43568_MOESM9_ESM.xlsx-Supplementary_Data_6-Unnamed_1
Caption: underlying neuronal and glial differentiation in the human fetal cerebellum (Fig. 2a, Supplementary Fig. **6**)  Supplementary Data 6
Genes (716): ABAT ABCA8 ACOT7 ACSS1 ACTB ACTC1 ACTL6A ACYP1 ADGRG1 AFAP1 AKAP7 ALDH1A3 ALDH9A1 ANK3 ANKS1B ANP32B ANP32E ANXA5 AP2B1 APLP1 APOE AQP4 ARHGAP11A ARHGAP11B ARHGAP21 ARHGAP29 ARL5A ARL6IP5 ARLN ASCL1 ASF1B ASPM ATAT1 ATP1A2 ATP1B2 ATP2B1 ATP6AP2 ATP6V0E1 AURKB B2M BAALC BARHL1 BCAN BCAT1 BCHE BCL7A BEX1 BHLHE22 BICD1 BIRC5 BRD7 BTBD17 BTG1 BUB3 C12orf57 C1QTNF3 C21orf58 C3orf70 CA12 CADM1 CADM4 CALCA CALCB CALM1 CAMK2N1 CBLN1 CBS CCDC102B CCDC28B CCDC80 CCK CCN2 CCNA2 CCNB1 CCNB2 CCND1 CCNI CCP110 CCSER2 CD59 CD9 CD99 CDC20 CDC42EP4 CDCA3 CDCA5 CDCA8 CDH7 CDK1 CDKN2D CDKN3 CDO1 CELF4 CENPF CENPM CENPU CENPW CEP112 CETN2 CFAP298 CHGA CHL1 CHMP2B CHMP4B CHRDL1 CIP2A CITED2 CKAP2L CKB CKS1B CKS2 CLDN10 CLIP1 CLNS1A CLU CNP CNTFR COL1A2 COMT COPS8 CORO1C COTL1 CPE CPNE2 CRABP1 CRACR2B CRB2 CRELD2 CRYAB CRYL1 CSNK1A1 CSPG5 CSRP2 CST3 CTNNB1 CXXC4 CYB5A CYBA CYP26A1 CYP26B1 CYYR1 DARS1 DBI DCLK1 DCLK2 DDAH1 DDIT4 DDR1 DDX39A DEK DENND2B DEPDC1B DHCR7 DHRS3 DKK3 DLGAP5 DLL1 DLL3 DMD DNER DPYSL3 DRAP1 DRAXIN DTYMK DUT DYNC1I2 EBF1 EBF3 EDNRB EEF1B2 EGFR EIF1AY ELAVL1 ELAVL2 ELAVL4 ELMO1 ELN ELP4 EMP1 ENHO ENO1 ENO2 ENSA EOMES EPHB1 ERBB4 ERGIC2 ETFB EXOC7 FABP7 FADS1 FAM107A FAM229B FBL FBLN1 FBXO5 FBXW7 FDFT1 FEZ1 FEZ2 FGFBP3 FGFR1 FHL1 FIBIN FIS1 FRMD4A FRMD4B FRZB FST FXYD6 FZD10 FZD3 GABARAPL2 GAD2 GADD45A GADD45G GAP43 GATM GCSH GDF10 GDPD2 GFAP GLUD1 GLUL GNAI2 GNG11 GNG2 GNG3 GNG4 GNG5 GOLGA7 GPC1 GPC6 GPM6A GPM6B GPX4 GRIA1 GRID2 GRM3 GSN GSTM3 GSTP1 GTSE1 GULP1 GYG1 H1-10 H1-2 H1-3 H1-4 H1-5 H2AC14 H2AC17 H2AC20 H2AZ1 H2BC9 H3-3B H4C3 HADHB HBA1 HBA2 HBG1 HBG2 HDAC2 HES1 HES4 HES5 HES6 HHIP HINT1 HIRIP3 HLA-A HLA-B HLA-C HMGB2 HMGB3 HMGN2 HNRNPA1 HNRNPD HOMER3 HPRT1 HSD11B2 HSD17B12 HSPA5 HSPB1 ID1 ID2 ID3 ID4 IDH1 IFI27L2 IFI44L IFITM3 IGF2BP2 IGFBP2 IGFBP5 ILDR2 INKA2 INSIG1 INSM1 INTU ITGB3BP ITM2B ITM2C JADE1 JAG1 JAM2 JAM3 KCNE5 KCNIP4 KCNJ6 KCNQ2 KIF15 KIF20A KIF20B KIF21A KIF22 KIF2C KIF5C KIFC1 KIRREL2 KLF7 KLHDC8A KNL1 KNSTRN KPNA2 KRT10 LAMTOR1 LAPTM4A LCAT LHFPL6 LHX5 LIMCH1 LITAF LMNB2 LMO1 LMO3 LMO4 LPCAT1 LRIG1 LRRC3B LRRC4C LRRN3 LUM LURAP1L LUZP2 LY6E LY6H LYPD1 MAB21L1 MAD2L1 MAGED2 MAGEH1 MAGI1 MAP1B MAP2 MAP2K5 MAPK10 MARCKS MARCKSL1 MASP1 MCM7 MDFI MEST METRN METTL9 MFAP4 MFGE8 MGP MGST1 MIMS2 MIS18BP1 MKI67 MLC1 MLEC MPPED2 MRLN MSI1 MSN MSX2 MT-ATP6 MT-CO1 MT-CO2 MT-CO3 MT-CYB MT-ND1 MT-ND2 MT-ND4 MT1F MT1X MT2A MT3 MTHFD2 MXD3 MYL6B MYLK MYO10 MZT2A MZT2B NAPA NCAN NCAPG NCKAP5 NDC80 NDFIP1 NDN NDRG2 NDRG4 NDUFB2 NELL2 NEO1 NES NETO2 NEUROD1 NEUROD4 NEUROG1 NGFR NHLH2 NICOL1 NINJ1 NKAIN4 NLRP1 NMU NNAT NOVA1 NPAS3 NPC2 NPM1 NRN1 NTM NTRK2 NTRK3 NUDT4 NUF2 NUSAP1 OCIAD1 OCIAD2 OLA1 OLIG1 OTX2 PABPC1 PAX3 PAX6 PBX1 PCDH8 PCP4 PCSK9 PDE1C PDLIM1 PDLIM5 PDPN PEA15 PFN2 PHLDA1 PHYHIPL PIF1 PIK3R1 PIMREG PKM PLIN3 PLK1 PLK3 PLP1 PLP2 PLPP3 PLPPR1 PLTP PLXNA2 PLXNB2 PMAIP1 PMP2 PON2 POU3F2 PPIA PPIB PPP1R14C PPP1R17 PPP2R2B PPP2R2C PRC1 PRDM13 PRDM8 PRDX1 PRNP PSAT1 PSRC1 PTF1A PTMA PTN PTPRS PTPRZ1 PTTG1 PTTG1IP QKI QPRT RAB14 RAB18 RAB1A RAB26 RAB5C RAB7A RAC1 RACGAP1 RAD21 RALYL RAMP1 RARRES2 RASSF2 RBFOX2 RBFOX3 RDX REXO2 RFTN2 RFX4 RGMA RGS10 RGS16 RGS17 RGS20 RHOB RHOBTB3 RHOC RNASEH2A RND1 RNF13 RO60 RPL10 RPL10A RPL14 RPL19 RPL21 RPL23A RPL26 RPL39 RPRML RPS11 RPS13 RPS21 RPS23 RPS24 RPS27L RPS3 RPS4X RPS4Y1 RPS5 RRM1 RRM2 RSPO3 RTKN2 RTN3 RUNX1T1 S100A13 S100B SARAF SAT1 SAT2 SCAND1 SCARB2 SCD5 SCG3 SCG5 SCP2 SCRG1 SCUBE2 SDC3 SDCBP SEC11C SEC62 SELENOK SELENOP SELENOS SELENOT SELENOW SERPINE2 SERPINH1 SESN3 SEZ6L SFRP1 SFRP2 SFXN5 SGO1 SH3BGRL SH3BGRL3 SHF SKP1 SLC1A2 SLC1A3 SLC22A17 SLC25A26 SLC35F1 SLC38A1 SLC4A4 SLN SMC4 SMOC1 SNAP25 SNX3 SON SORBS2 SOX2 SOX3 SOX4 SOX6 SOX9 SP5 SPAG16 SPAG5 SPARC SPARCL1 SPATA6 SPATS2L SPC25 SPCS2 SPRY1 SPRY2 SRGAP3 SRI SSBP2 SSTR2 ST8SIA1 STK17A STMN1 STMN2 STMN4 STOM STX12 STX3 SUB1 SVIP SYNE2 SYT11 TACC3 TAFA5 TAGLN3 TAOK3 TCEAL9 TCF12 TCF4 TFAP2A TFAP2B TFDP2 TFPI TGFB2 TIMMDC1 TIMP3 TIMP4 TK1 TKTL1 TLE1 TLE5 TLX3 TMBIM6 TMCO1 TMED10 TMED9 TMEFF2 TMEM106B TMEM123 TMEM147 TMEM158 TMEM170A TMEM47 TMEM59L TMEM9B TMSB10 TMSB15A TMSB4X TNC TNRC6B TOP2A TP53I3 TPBG TPX2 TRIB2 TRIM47 TROAP TSC22D3 TSC22D4 TSPAN13 TSPAN3 TSPAN6 TTC14 TTR TTYH1 TUBA1B TUBA1C TUBB TUBB2A TUBB2B TUBB4B TWSG1 UBE2C UBE2E1 UBE2S UBE2T UBL3 UCP2 UNC5C USP1 VAMP5 VDAC3 VEPH1 VGLL4 VIM WDR83OS WIPF2 WLS WNT2B WSB1 WSCD1 ZBTB20 ZFAND6 ZFP36L1 ZFP36L2 ZIC2 ZNF704 ZWINT

Column: 41467_2023_43568_MOESM8_ESM.xlsx-Supplementary_Data_5-Sheet_5_Spatial-Specific-Modules_of_the_GW12_Human_Cerebellum
Caption: found that these modules were highly correlated with subregions (Fig. 1g, h, Supplementary Fig. **5**)  Supplementary Data 5
Genes (992): A2M AANAT AASS ABAT ABLIM1 ACBD7 ACCS ACKR3 ACTA2 ACTC1 ADAMTS12 ADAMTS7 ADCY1 ADCYAP1R1 AHSP AIF1 AIF1L AJAP1 AJUBA ALAS2 ALCAM ALDH1A3 AMH AMIGO2 ANGPTL6 ANGPTL7 ANKAR ANKRD12 ANKRD13B ANKRD36C ANKRD6 ANO1 ANP32A ANP32B ANXA2 ANXA5 APC2 APCDD1 APOBEC3F APOC1 APOC2 APOE APOL2 ARHGAP11A ARHGAP30 ARHGAP6 ARHGEF26 ARHGEF6 ASCL1 ASIC4 ASPM ASPNAT ASS1 ATF3 ATP10B ATP1A2 ATP1B1 ATP1B2 ATP2B2 ATP2B4 AURKB AUTS2 B2M BACE2 BAIAP3 BARHL1 BCAN BCHE BCL11A BIRC5 BLNK BOC BRINP1 BRINP2 BTBD17 BTBD8 C11orf96 C19orf38 C1QB C1QC C1QL4 C1orf56 C1orf94 C2orf72 C3 CA10 CA12 CA8 CACNA1G CACNB2 CALB1 CALB2 CALCR CALY CAMK2N1 CAPRIN2 CASQ1 CBLN1 CBLN2 CBLN4 CCDC159 CCDC175 CCDC39 CCIN CCK CCL3 CCL4 CCL4L2 CCNB2 CCND1 CCND2 CCNI CD37 CD74 CD81 CD82 CD99 CDC42EP4 CDH11 CDH6 CDH7 CDH8 CDHR1 CDK2AP1 CDK6 CDO1 CELF2 CELF3 CELF4 CENPF CEP55 CES1 CHEK2 CHIT1 CHRM3 CHST11 CHST15 CHST3 CHST8 CHST9 CIB1 CIMAP3 CKS2 CLDN5 CLIC1 CLSPN CLU CLXN CMTM7 CNN2 CNN3 CNTLN CNTN1 CNTN2 CNTNAP2 CNTNAP3 CNTNAP4 COL1A1 COL1A2 COL27A1 COL2A1 COL4A1 COL4A2 COL4A5 COL5A1 COL6A1 COL9A1 COL9A3 CP CPAMD8 CPE CPLX2 CPLX3 CPNE4 CPNE9 CPXM2 CRABP1 CRB2 CRHBP CRISPLD1 CRYAB CRYBA2 CRYBB2 CSAD CSF1R CSPG5 CSRP2 CST3 CTDSP1 CX3CR1 CXCR4 CXXC4 CYP26A1 CYP26B1 CYTIP DAB1 DBI DCT DDAH1 DDIT4 DDN DDR1 DEK DGKH DHRS3 DIRAS3 DKK3 DLK1 DMBX1 DNAAF11 DNAH10 DNAH7 DNAJC6 DNMBP DPY19L1 DRAXIN DRD2 DTX4 EBF1 EDNRB EEPD1 EFEMP1 EFEMP2 EFHC2 EFNA5 EFNB1 EFS EGFL7 EIF3E ELAVL2 ELAVL4 ELN EML6 EMP2 EMX2 EN1 EN2 ENC1 ENG ENGASE ENPP2 EOMES EPB42 EPHA4 EPHB3 ERBB2 ERBB4 ESPL1 ESPN ESRRB ESRRG ETFB ETV1 EZR F3 FABP5 FABP7 FAM107A FAM167A FAM181A FAM181B FAM89A FAT1 FAT3 FAT4 FBN2 FBXL13 FCER1G FCGR1A FCGRT FEV FFAR4 FGF12 FGF14 FGF19 FGF3 FGFBP3 FGFR1 FGFR3 FIBIN FKBP5 FLNC FMN1 FN1 FOLR2 FOXJ1 FOXN4 FOXP1 FOXP2 FOXP4 FSTL1 FTL FXYD7 FZD10 FZD2 FZD7 GABRA2 GABRG1 GAD1 GAD2 GADD45G GAL3ST4 GALNT12 GALP GAP43 GATA3 GATM GBX2 GDF10 GDF6 GDPD2 GFAP GGCX GJA1 GJA5 GLI3 GLUD1 GLUL GNG12 GNG3 GNG5 GOLM1 GPC2 GPC4 GPM6B GPNMB GPR162 GPR26 GPRIN3 GPX4 GRAMD1C GRIA4 GRIK1 GRIK2 GRIK3 GRM3 GRM5 GSDMD GSG1L GSN GTSE1 GYPB GYPC H1-0 H1-1 H1-2 H1-3 H1-5 H2AC11 H2AC13 H2AC14 H2AC20 H2AX H2BC12 H2BC26 H3C10 H3C11 H3C13 H3C2 H3C3 H3C4 H3C8 H4C8 HAPLN3 HBA1 HBA2 HBB HBE1 HBG1 HBG2 HBM HBZ HEMGN HEPACAM HES1 HES4 HES5 HES6 HMGB1 HMGB2 HMGCS1 HMGN2 HMGN5 HMOX1 HNRNPA1 HS3ST3B1 HS3ST4 HS3ST5 HS6ST2 HSD11B2 HSPA12A HSPB1 HSPB8 HTRA3 ID1 ID2 ID3 ID4 IFI27L2 IFI44L IFITM3 IGF1 IGFBP2 IGFBP5 IGFBP7 IGFBPL1 IGSF9B IL1RAPL1 ILDR2 IMPA2 INHBB INPPL1 INSM1 INSM2 IQGAP2 IQGAP3 IRF3 IRX1 IRX2 IRX3 IRX4 IRX5 ISLR2 ITGA7 ITGB2 ITGB5 ITGB8 ITM2A ITPR1 ITPR3 JAG1 KCNMA1 KCTD12 KIAA1755 KIF26B KIF4A KIFC1 KIRREL2 KIRREL3 KITLG KLF6 KLHDC8A KLHL11 KLHL35 KLHL5 LAMA4 LAMB2 LAMP5 LAPTM5 LAYN LBP LCAT LEKR1 LENG8 LFNG LGALS1 LGALS3 LHX1 LHX2 LHX9 LINGO1 LIPG LITAF LIX1 LMO1 LMO4 LMX1A LOX LPAR1 LPAR4 LPCAT1 LPL LRIG1 LRIG3 LRP2 LRP4 LRRC10B LRRC17 LRRC3B LRRN3 LSAMP LSMEM1 LST1 LUZP2 LY96 LYPD1 MAB21L1 MAB21L2 MAF MAK MAL2 MARCO MASP1 MAST4 MCOLN2 MDFI MDGA1 MDK MEF2C MEGF10 MEGF6 MEIS1 MEIS2 METRN MFAP2 MFGE8 MGP MGST1 MITF MKI67 MLC1 MOV10 MOXD1 MRC2 MS4A8 MSTN MSX1 MT-ATP6 MT-ATP8 MT-CO1 MT-CO2 MT-CO3 MT-CYB MT-ND1 MT-ND2 MT-ND3 MT-ND4 MT-ND4L MT-ND5 MT1X MT2A MT3 MYO10 MYO15B NACC2 NALF1 NAP1L1 NAP1L3 NASP NBPF10 NBPF14 NCAM2 NCAPH NDRG1 NDRG2 NECAB2 NEFM NEGR1 NES NETO2 NEUROD1 NEUROD2 NEUROD6 NFATC2 NFIA NFIB NFIX NGFR NHERF1 NHLH1 NKAIN3 NKAIN4 NKD1 NKX6-1 NKX6-2 NOTCH1 NOTCH2 NOTCH3 NOVA1 NPAS3 NPC2 NPTN NPTX1 NPTX2 NPY NR2F1 NR2F2 NR4A2 NRN1 NRP2 NSG1 NSUN7 NTF3 NTNG1 NTNG2 NTRK1 NTRK2 NUF2 NUSAP1 NXPH1 OLFML1 OLIG1 OLIG2 OLIG3 OMA1 OMG OPLAH OSBPL3 OSMR OTX1 OTX2 PABPC1 PAICS PALMD PAM PAQR6 PARM1 PAX2 PAX3 PAX5 PAX6 PBX1 PBXIP1 PCBP3 PCBP4 PCDH10 PCDH17 PCDH18 PCDH19 PCDH7 PCDH9 PCGF5 PCP4 PCP4L1 PCSK9 PDE1B PDE1C PDE6B PDGFRB PDIA2 PDLIM1 PDLIM3 PDLIM5 PDPN PDZRN3 PEA15 PEAR1 PEBP4 PEG10 PENK PFKP PGM2L1 PGM5 PHGDH PHKG1 PHLDB1 PHOX2B PI15 PIF1 PIK3AP1 PKIB PLCE1 PLCG2 PLD2 PLEKHA6 PLEKHH1 PLK2 PLLP PLP1 PLS1 PLTP PLXNA2 PLXNB2 PLXND1 PMFBP1 PMP2 PNOC POFUT3 POLQ PON2 POPDC1 POSTN POU3F2 POU3F3 POU3F4 POU4F1 PPBP PPP1R14C PPP1R3C PRDM8 PRDX1 PREX1 PRMT8 PROM1 PRPH PRR11 PSAT1 PTGER3 PTN PTPRD PTPRK PTPRT PTPRZ1 PTTG1 PYGL PYROXD2 QKI RAB13 RAB26 RAB3B RAB6B RAI14 RAMP1 RASD1 RBFOX1 RBP1 RCN1 REEP5 REL RELN RENBP RFC3 RFTN2 RFX2 RFX4 RGCC RGMA RGMB RGS10 RIT2 RNASE1 RNF152 ROBO1 ROBO2 ROBO3 RORA RORB RPH3A RPL10A RPL17 RPL23 RPL23A RPL26 RPL27 RPL27A RPL30 RPL31 RPL35A RPL36 RPL37 RPL38 RPL39 RPL41 RPL6 RPL7 RPLP0 RPLP1 RPRM RPS11 RPS14 RPS15A RPS18 RPS20 RPS24 RPS27 RPS27L RPS29 RPS3A RPS6 RPS7 RRM2 RSPO3 RYR3 S100A1 S100A11 S100A13 S100A16 S100A9 S100B S1PR1 SALL1 SALL3 SAMD4A SAMD9L SBSPON SCD SCG2 SCNN1G SCRG1 SDC1 SDC2 SDS SEMA5A SEMA5B SEMA6A SERPINI1 SESN3 SEZ6 SEZ6L SEZ6L2 SFMBT2 SFRP1 SFRP2 SFXN2 SH3BP4 SH3RF1 SHISA3 SIAH3 SIGLEC5 SIX3 SIX5 SKOR1 SKOR2 SLA SLC13A4 SLC15A2 SLC17A6 SLC17A8 SLC18A2 SLC1A3 SLC1A6 SLC23A2 SLC24A4 SLC25A18 SLC25A35 SLC25A37 SLC38A5 SLC4A1 SLC6A1 SLC6A11 SLC6A4 SLC7A10 SLFN11 SLITRK2 SLITRK5 SMC4 SMO SMOC1 SNAI3 SNCA SNCB SNCG SOD3 SORBS3 SORCS1 SOX1 SOX2 SOX21 SOX3 SOX4 SOX8 SOX9 SP5 SP9 SPARC SPARCL1 SPATA4 SPC25 SPMIP2 SPN SPNS3 SPOCK2 SPON2 SPP1 SRGAP2 SRRM3 SRRM4 SST SSTR1 SSTR2 ST18 STC2 STK33 STOM STXBP6 SULT1C2 SV2C SYNC SYNPR SYT11 SYT2 SYT4 TAC1 TACSTD2 TAF15 TAF4B TAL1 TBC1D8B TBR1 TCF12 TCF4 TCF7L1 TCF7L2 TEAD2 TEAD3 TENM3 TESC TEX15 TFAP2A TFAP2B TFPI TGIF2 THBS1 THRA THSD4 TIMP1 TIMP3 TKTL1 TLX3 TMCO4 TMEM114 TMEM123 TMEM132C TMEM132D TMEM151B TMEM163 TMEM186 TMEM190 TMEM220 TMEM51 TMEM98 TMPRSS5 TMSB4X TMT1A TNC TOP2A TP73 TPBG TPP1 TPPP3 TPT1 TPX2 TREM2 TRH TRIB2 TRIM47 TRIM56 TRIM9 TRMT2B TSC22D4 TSHZ1 TSPAN18 TSPAN7 TTC12 TTC34 TTR TTYH1 TTYH2 TUBA1B TUBB4A TUBB6 TYMS TYROBP UACA UBE2C UBE2QL1 UBXN10 UNC5A UNC5B UNC5C VAMP5 VAT1L VCAM1 VCAN VIM VOPP1 VSIG4 VSNL1 VSTM2L WDR49 WIPI1 WLS WNT2B WNT3A WNT5A WNT7B WSCD1 WWC1 XPNPEP2 YBX1 ZBTB18 ZBTB20 ZC3H13 ZCCHC24 ZEB1 ZEB2 ZFHX3 ZFHX4 ZFP36L1 ZFP36L2 ZIC1 ZIC2 ZIC3 ZIC4 ZIC5 ZIM2 ZNF33A ZNF521 ZNF618 ZNF703 ZNF91 ZSCAN1

Column: 41467_2023_43568_MOESM16_ESM.xlsx-Supplementary_Data_13-Unnamed_1
Caption: profiles between the species using the CCA algorithm (Fig. 5b, c; Supplementary Data 12, **13**)  Supplementary Data 13
Genes (464): ABCB9 ABCD3 ABHD12 ABHD4 ACAA2 ACADL ACOT1 ACOT7 ACSBG1 ACTG1 ACTL6B ADAMTS4 ADGRE1 ADGRL4 AGT ALAD ALDH1A2 ALDH1L1 ALDH2 ANXA3 AP2A1 APBB1 APBB2 ARHGAP31 ARSB ART3 ASCC1 ASIC1 ASPH ASRGL1 ATOH1 ATOX1 ATP1B1 ATP6V0E1 AURKA B3GAT2 BARHL2 BCL2 BHLHE23 BMP4 BMP7 BPHL BRICD5 C1QL1 C1QTNF2 C1QTNF6 CADPS2 CALM3 CALML4 CALY CAMK1 CAMK2D CAMK2N1 CAPSL CARD19 CARNMT1 CARTPT CASP6 CBLN2 CCL11 CCL24 CCL7 CCNA1 CCRL2 CD180 CD24 CD302 CD34 CD47 CD82 CDH5 CDK5R1 CDKN1C CDKN2B CDKN2C CELF2 CELF3 CFAP126 CFAP263 CHD7 CHGB CHN1 CIAPIN1 CIB2 CIMAP1B CIMAP3 CIRBP CLDN10 CLMP CLTA CMAS CMTM7 CNIH2 CNRIP1 COG7 COL26A1 COPZ2 CORO1B CORO1C COX4I2 CP CRLF1 CRYBA4 CSDC2 CTSO CXCL1 CXCL2 DBN1 DBNDD2 DBX2 DCTPP1 DDT DDX39A DEGS1 DEUP1 DMKN DOK4 DPP6 DPYSL3 DPYSL4 DRC12 DRC3 DUSP15 DUSP5 DYNLL2 DYNLRB2 EBF2 ECH1 EEF1E1 EFHD1 EFNA1 EGFL8 EID1 EIF4A2 EIF4EBP1 ELK3 ELMO1 ELOF1 ELOVL7 EMID1 EN1 ENKUR ENPP2 ERP29 EVX1 F11R FAM110A FAM180A FAM181B FBXO2 FBXO36 FCGR1A FGF13 FGF3 FHL2 FKBP15 FKBP7 FMO1 FNTA FOXJ1 FTL FZD9 G0S2 GALK1 GAMT GAPDH GAS1 GDPD1 GIMAP1 GIMAP6 GJB2 GJB6 GJC3 GLMP GLO1 GLRA2 GM2A GMPR GNG2 GNG8 GPC3 GPR37L1 GPX3 GRAP GRB10 GREM2 GRK3 GRP GSTA4 GSTM1 GSTM5 GSX1 GUSB H1-10 H2AC25 H2AC8 HACD1 HAT1 HDC HDGF HEBP1 HMGA2 HMGCS2 HMGN5 HPCA HPRT1 HS3ST1 HSPD1 HSPE1 IGFBPL1 IGSF8 IL1A IL34 IRF2BPL IRX3 IRX5 ISL1 ITGB5 KANK3 KCNIP3 KDELR3 KDR KLF15 KRT18 LAG3 LBX1 LFNG LGALS7 LHX2 LHX9 LIG1 LINGO1 LIX1 LMCD1 LMO1 LRBA LRRC23 LRRC42 LRRC51 LRRN1 LSM2 LSM6 LSR MAGED1 MAN1A2 MAN2B1 MAPRE2 MATN4 MCM3 MCM6 MEGF11 MEIG1 MEIS3 MFAP4 MGST3 MID1IP1 MIF MIF4GD MIMS2 MINK1 MIS18A MMD MMD2 MMP11 MMP15 MMP9 MNS1 MORN5 MPEG1 MPPED2 MRC1 MRGPRF MRPS7 MSRA NAAA NANOS1 NAP1L5 NBEA NDE1 NDUFC2 NECAB3 NEFL NKAIN3 NKD1 NME5 NR1I4 NRARP NRGN NTRK3 NTSR2 NUDC OLFM1 ONECUT2 OPTC P2RY6 PACRG PAICS PAK3 PAK4 PATJ PCDH10 PCSK2 PCYT2 PDGFRL PECAM1 PENK PF4 PGLYRP1 PGM5 PGP PGPEP1 PIGQ PIGT PIM3 PKIB PLIN3 PLK3 PLPP3 PLPPR1 PMF1 PMM1 PNOC POLG POSTN POU2F2 POU3F1 POU3F2 POU4F1 PPP1R14B PPP1R2 PPP2R2C PPP3CA PRDX4 PRMT8 PSPH PTF1A PTK2 PTP4A3 PTPN18 PTPRA PTPRG PTX3 QKI RAB6A RAB6B RAC3 RALB RASGEF1C RASIP1 RBM3 RCN1 RCN3 RDH10 REEP5 RESP18 RFC4 RGS4 RIIAD1 RLBP1 RNASE4 RNMT RPA2 RPL38 RSPH1 RSPH9 RSPO1 RUFY3 RWDD3 RXRG SAMD14 SAPCD2 SAXO4 SBK1 SCD5 SCRN1 SELENBP1 SELENOS SERF1A SERINC3 SET SEZ6 SH3BP4 SH3D19 SHCBP1 SHISA5 SHISA9 SIPA1 SLBP SLC14A2 SLC17A6 SLC19A1 SLC1A1 SLC22A8 SLC25A18 SLC29A1 SLC31A1 SLC38A3 SLC39A8 SLC6A6 SLC7A10 SLCO1C1 SMPDL3A SNAP47 SNCA SNRPN SNX18 SNX5 SOCS2 SOX17 SPA17 SPC24 SPOCK3 SPSB4 SST ST3GAL6 STMN3 STX7 SYNGR1 SYNPR SYPL1 TEKT1 TEKT4 TEX14 THRSP TIPIN TLCD1 TLX3 TMEFF1 TMEM107 TMEM147 TMEM150A TMEM158 TMEM176B TMEM178A TMEM212 TMEM252 TMEM37 TMEM45A TNFAIP1 TPST1 TRIL TRPC4AP TSPAN2 TST TUBB3 TXNDC5 UGP2 UNC5C UNCX VAMP2 VAT1 VKORC1 VSIR VSTM2A VSTM4 VTN VWA1 WIF1 WNT1 YWHAG ZCCHC12 ZFAND5 ZFYVE21 ZIC5
